Paper: PMC8920890
Gene lists read by software from the paper's tables and supplementary files (Rummagene). Names were converted to human gene symbols, whatever the organism studied; row order is not kept.

Column: 41588_2022_1014_MOESM4_ESM.xlsx-Table_S3-Supplementary_Table_3
Caption: CAST/EiJ and C57BL/6J mouse strains (5 animals). Single-cell transcriptomes were created with Smart-seq2 (ref. **1**)  Supplementary Tables 1–9
Genes (478): ABCA7, ABCC1, ABCC2, ABCC5, ACYP1, ADAMTS1, ADCY6, ADH4, AFAP1, AFDN, AGFG1, AKAP13, AMD1, ANLN, ANP32B, ANTXR1, AOC2, AOC3, AP3D1, AP3M2, AP4B1, APEX2, ARHGAP8, ARHGDIB, ARL4A, ARL6IP1, ASIP, ATAD2, AURKA, AURKB, B4GALT1, BAG3, BAIAP2, BARD1, BBS2, BIRC2, BIRC5, BMI1, BMP2, BRCA1, BRD7, BUB1, BUB1B, BUB3, C4B, C6, CADM1, CAPN7, CAPS, CASP3, CASP8AP2, CBX3, CCDC6, CCDC90B, CCN4, CCNA2, CCNB1, CCNB2, CCND1, CCNE1, CCNE2, CCNF, CCNL1, CD24, CDC16, CDC20, CDC25A, CDC25B, CDC25C, CDC27, CDC42, CDC42EP1, CDC45, CDC6, CDC7, CDCA7, CDH24, CDK20, CDK7, CDKL5, CDKN1B, CDKN2C, CDKN2D, CDKN3, CDR2, CENPA, CENPE, CENPF, CENPL, CEP44, CEP70, CFD, CFLAR, CHAF1A, CHAF1B, CHEK2, CHML, CIP2A, CIT, CKAP2, CKS1B, CKS2, CNIH4, CNN2, COL7A1, CREBZF, CRK, CRYBA1, CSH2, CTCF, CTNNA1, CTNND1, CTSD, CWC15, CXCL14, CYTH2, CYTH3, DCAF7, DCTN6, DDX11, DENND11, DEXI, DHFR, DHX8, DIS3, DKC1, DMTF1, DNA2, DNAJB1, DNAJB4, DNAJB6, DNAJB9, DNAJC3, DNAJC6, DONSON, DR1, DSP, DUSP4, DYNLL1, E2F1, E2F5, EBI3, EIF4A2, EIF4E, EIF4EBP2, ENTREP3, ERN2, ESD, EXO1, EXOSC9, EZH2, FABP1, FADD, FAN1, FANCA, FANCG, FEM1B, FEN1, FGA, FKBP1A, FLAD1, FOXM1, FRZB, FXR1, FYN, FZR1, G3BP1, GABPB2, GADD45A, GAS1, GAS6, GCLM, GCSH, GDF15, GNB1, GON7, GOT1, GRK6, GRPEL1, GSE1, GTSE1, H1-0, H2AC17, H2AC6, H2AX, H2BC21, H4C14, H4C2, H4C3, H4C5, H4C8, HAUS5, HDAC3, HELLS, HIF1A, HLA-DOA, HLA-DRA, HMG20B, HMGB2, HMGB3, HMGCR, HMMR, HOXB4, HP1BP3, HRAS, HSF2, HSPA13, HSPA1L, HSPA8, HSPB8, IDI2, IDO1, IFIT1, IL18BP, ILF2, INSM1, INSR, ITGB3, ITPR1, ITPR3, IVNS1ABP, JMJD1C, JPT1, KAT2B, KATNA1, KDM5B, KIAA0586, KIAA1586, KIF11, KIF20B, KIF22, KIF23, KIF2C, KIF5B, KIFC1, KLF6, KLF9, KMO, KMT5A, KPNA2, KPNB1, KRAS, LARP7, LBR, LENG8, LMNA, LMNB1, LMO4, LPP, LRRC17, LRRFIP1, LTBP3, LUC7L3, MAD2L1, MAN1A2, MAP2K6, MAP3K2, MAPK13, MATN2, MBD4, MCAM, MCM2, MCM4, MCM5, MCM6, MDM2, ME3, MEGF9, MET, MGAT2, MID1, MITF, MKI67, MND1, MNT, MNX1, MRPL19, MRPS18B, MRPS2, MSH2, MTCL1, MUC1, MZF1, NAB1, NASP, NBPF14, NCOA3, NCS1, NDC80, NDE1, NEK2, NFE2L2, NFIA, NFIC, NIPBL, NKTR, NMB, NNMT, NPAT, NR3C1, NUCKS1, NUDT4, NUF2, NUP98, NUSAP1, NXF1, ODF2, OGT, OLR1, ORC1, ORC3, OSBPL6, OSER1, OSGIN2, PATJ, PBK, PCF11, PCLAF, PCNA, PDGFA, PIF1, PIK3CD, PKMYT1, PKNOX1, PLAG1, PLIN3, PLK1, PLK2, PNN, POLA1, POLD3, POLQ, PPP1R10, PPP1R2, PPP2CA, PPP3CA, PPP6R3, PRC1, PRIM1, PRIM2, PRKAR1A, PRPSAP1, PSEN1, PSMD11, PTMS, PTP4A1, PTPN9, PTTG1, PWP1, RAB23, RAB3A, RAD18, RAD21, RAD51, RAD51AP1, RAD51C, RAD54L, RAN, RANGAP1, RBBP8, RBM8A, RCAN1, RECQL4, RERE, RFC2, RFC4, RGS3, RHEB, RIDA, RNPS1, ROCK1, RPA2, RPL13A, RPS25, RRM1, RRM2, RRP1, RUNX1, SAP30, SAP30BP, SDC1, SEC62, SELENON, SERPINB3, SFPQ, SGK1, SH3GL2, SHC1, SHTN1, SLBP, SLC17A2, SLC22A3, SLC25A27, SLC44A2, SLC4A1AP, SMARCB1, SMARCD1, SMC4, SMTN, SNUPN, SPAG5, SRD5A1, SRF, SRSF10, SRSF3, SRSF5, SRSF7, SS18, SSR3, STAG1, STAG3, STAT1, STAT5B, STK17B, SUCLG2, SV2B, SYNCRIP, TAB2, TACC3, TFAP2A, TFF3, THRAP3, TIMP1, TMEM138, TMPO, TNPO2, TOB2, TOMM34, TOMM70, TOP1, TOP2A, TOP3A, TOPBP1, TPX2, TRA2A, TREX1, TRIP13, TRMT2A, TROAP, TSC22D1, TSG101, TSKU, TSN, TTF2, TTK, TUBA1A, TUBA4A, TUBB, TULP4, TXNDC9, TXNRD1, TYMS, UACA, UBE2C, UBE2D3, UBE2S, UBE2T, UBL3, UBQLN2, UNG, USP1, USP13, USP16, USP6NL, VCAM1, VCL, VEGFC, VIM, VPS72, VTA1, YWHAH, ZC3HC1, ZNF207, ZNF217, ZNF281, ZPBP, ZRANB2, ZWINT
